Paper: PMC3960204
Gene lists read by software from the paper's tables and supplementary files (Rummagene). Names were converted to human gene symbols, whatever the organism studied; row order is not kept.

Column: oncotarget-05-0237-s002.xlsx-table23_V2-Unnamed_1
Caption: samples were analyzed using pyrosequencing assays designed at 10 randomly chosen 450K CpG loci (**Supplementary Table 1**)
Genes (15): ACADL ADAMTSL1 ADHFE1 DAB2IP DYNLRB2 FAM89A HAAO HOXB9 HSD17B8 IRF7 ITGA11 PROX1 RECK SMOC1 TNFSF9

Column: oncotarget-05-0237-s002.xlsx-ER_group_specific_loci-Unnamed_16
Caption: samples were analyzed using pyrosequencing assays designed at 10 randomly chosen 450K CpG loci (**Supplementary Table 1**)
Genes (32): ANO10 ARHGEF10 ATP9B AXIN2 CCDC40 CFAP251 CNKSR3 COL5A3 DIPK1B GPR83 HLA-DPA1 INTS1 IRX1 LCE1C LMX1B MIF4GD MTARC2 MTUS2 MYO10 NAPRT NAV2 OR6K6 PGBD5 PLXNC1 RASA3 SLC12A7 SLC9D1 SORD STAC2 UVSSA XRCC2 ZFYVE28

Column: oncotarget-05-0237-s002.xlsx-ER-_group_specific_loci-Unnamed_16
Caption: samples were analyzed using pyrosequencing assays designed at 10 randomly chosen 450K CpG loci (**Supplementary Table 1**)
Genes (85): A2ML1 ACP4 ARHGAP18 ARHGAP22 ATP6V1B1 ATP8A2 ATXN7L1 BCL9 C1QTNF12 CDH4 CHST2 CLDN12 CLIP4 COL4A2 DAB2IP DENND2A DENND2D DHX58 DNAH17 DOC2A DRD4 EPB41L5 FAM120B FMOD FOXC2 GALNT17 GPC2 GRAMD1B HADHA HBE1 HHLA1 HLA-DPA1 HLA-DPB1 HSPA12A INPP5A IRF4 IRF8 KCNK15 KIFC2 LAMA1 LAMB1 MACO1 MB21D2 METTL24 MUSTN1 MYCBPAP NANOG NCR2 NLRP6 NTNG2 OR2H1 PLCH1 PRKCQ PRRC2A PUS7 PYROXD2 RFLNA RHPN1 ROPN1L RPF1 RPH3AL SCFD2 SCNN1B SEMA5B SND1 SNTG2 SNX32 SPATA1 SPDEF SSUH2 SYT16 SYT8 TGFBI THBS1 THRSP THSD7A TNFRSF1A TNNI3 TNS4 UBAP2L UBTD1 URAD VIT VKORC1L1 XKR6

Column: oncotarget-05-0237-s002.xlsx-summary-Unnamed_4
Caption: samples were analyzed using pyrosequencing assays designed at 10 randomly chosen 450K CpG loci (**Supplementary Table 1**)
Genes (26): ACP4 AP3D1 ATP6V1B1 CDC42BPA CDH4 CERK COL6A3 DNAJC17 DPP8 DRD4 EVA1A FAAP20 FMOD GALNT9 INTS1 MACO1 MAPK10 METTL24 MRTO4 NKX2-1 NLRP6 SLC9D1 STAC2 TAFA5 THRSP XKR6

Column: oncotarget-05-0237-s002.xlsx-Sheet1-gene
Caption: samples were analyzed using pyrosequencing assays designed at 10 randomly chosen 450K CpG loci (**Supplementary Table 1**)
Genes (8): BATF HIF3A IRF1 NKAPL NR5A2 PDE4C VGLL4 ZNRF2
